Paper: PMC4077045 (part 2 of 2)
Gene lists read by software from the paper's tables and supplementary files (Rummagene). Names were converted to human gene symbols, whatever the organism studied; row order is not kept.

Column: 1477-5956-12-23-S3.xls-Sheet1-Protein_Name
Caption: peptides identified for each protein can be found in a supplementary dataset (Additional file **3**)  Additional file 3Identification information of Proteomic dataset. The ensemble gene names of the identified proteins are listed in column 1, and the spectral counts in column 2, a measure that determines the relative protein amounts. Column 4 shows the percentage of protein sequence coverage, indicating the percentage of the protein's sequence represented by the peptides identified in the mass spectrometry run, and in column 5 is the total number of peptides identified for each protein  Click here for file
Genes (1683): WASHC4, ELAC2, IQGAP3, NCF1, PC, PSMA4, MVB12A, CLINT1, BAG6, COPA, VPS4B, RHOA, ITPR3, SLC25A3, VDAC1, ACP1, ATP5ME, OXCT1, ME2, SNX2, AP2A1, ERLIN1, CRYAB, IMPDH2, ANXA2, DOCK5, NUCB1, DLST, MCM5, NHP2, DNAJB11, PLOD3, ATP5MF, COL4A4, APPL1, KRT1, CUL4A, AIFM1, SUB1, RRAGA, RCN3, CAPRIN1, TSPO, GOT1, P4HA2, PSMB1, MYOF, TMED2, FAM120A, SRI, DNAJC10, IVD, FBL, HSPA14, FLNB, TTLL12, ETF1, SPTBN1, RUVBL1, HSPH1, MYO18A, TUBA1C, PSMC1, FLOT2, KIF18A, ASPH, CDAN1, CYB5A, EFHD2, RAB7A, NIBAN2, DNAH2, PCNA, PFKM, PCBP1, NME1, EEF1A2, MTCH1, NIFK, KRT9, BPNT1, PDCD5, NDUFB7, NUDT21, RAB10, MAP4, MCM2, LYPLA1, VPS26A, SH3GL1, FH, ESYT1, LRRC40, ACAA2, DHX15, SYNGAP1, ARHGDIB, PFKL, EEF1G, KPNA6, DDR2, BRIX1, GET3, DNM1, TOM1, TMEM33, ACACA, AIMP1, LMNB2, HDLBP, EIF5, TTC4, SEC23A, PLOD2, PRDX4, TUBB3, PTPN23, PRPH, USP9X, UTRN, PA2G4, RPS29, MIF, MPST, FDPS, XPO5, PRKACA, LGALS3, SDHA, PTPN11, CYB5R1, RDX, SNX9, HNRNPF, VAPA, YWHAE, TGM2, SLC39A7, AHCY, CEP95, HSD17B10, ATP5PB, EIF2S2, VAT1, ANP32E, PPP6C, SNRNP200, NDRG1, VDAC2, PRKCSH, LIG1, MRPL22, ATP5PD, ASAH1, TRIM28, GMPS, SPTB, KPNA4, AK3, XPO1, PSMC3, ARF4, HSP90AB1, USP7, ATP2B2, DYNC1I1, RPL10, AACS, FHL2, PTGFRN, NPC2, RAP1A, NDUFS1, RALB, RPL22, PICALM, HMGA1, CLTC, RARS1, CPSF6, GNG12, ALDOA, AKR1A1, ACBD3, TNPO1, G6PD, RPL7A, FTH1, TMPO, CSNK2A2, CPT1A, TUBA4A, DNAH3, RACK1, BZW1, UBA3, FARP1, DHFR, SOD2, EPHB3, UBTF, EIF3J, FEN1, PURB, SEC13, VIM, NDUFV2, MRPL45, ARFIP1, EEF1A1, DCLK1, RPL18, CHORDC1, PRPF6, LPP, STAM2, IDH3A, ELOC, CAPZA1, PSMB2, ADD1, TRNT1, HNRNPH2, TBCD, ATP6V1E1, PLIN3, XPNPEP1, MRPS31, RSF1, MYL9, ETFB, ACTR2, PRPF19, TARDBP, PDAP1, CLASP1, SAFB, ARPC3, PDLIM5, IGF2R, ACOT7, PGD, RPN1, KRT5, PSMB6, DYNLL2, PSMC2, ALMS1, CYC1, GLRX3, CRKL, ANO6, ECI1, SCPEP1, UBE2K, SNRPB, SYNCRIP, SLC25A12, HNRNPLL, CAT, H1-5, ALAD, SAR1A, ANTXRL, SNX4, ARFGAP1, SF3A1, PSMD6, FAM162A, PNP, CHD7, NUDCD2, RAE1, PTGS1, RPL13, RPS23, TXNL1, ATP1A1, NOP56, DKC1, BPNT2, HNRNPAB, TPT1, PPP1R12A, IMMT, STOML2, PRDX5, YBX1, SF3B1, TTI1, DDB1, PTMA, SUN2, ARPC1B, RAB35, PYCR2, FARSA, FARSB, CALR, GMPPA, TTN, ECHS1, PRDX3, MCC, BSG, SSB, ATAD1, LRRC47, CSNK2A1, EIF4H, UEVLD, VDAC3, MRPL10, DCTN2, PSAT1, TPM2, ELP1, OBSCN, RRBP1, POLR2B, ST13, LDHA, NUP98, BCAP31, CCT2, CLIC4, CNN3, PMPCA, SLC1A4, TFRC, CLIC1, TUBG2, AKR7A2, IK, CPNE3, EPS8L2, SRSF5, CAV1, GOLIM4, CFL1, MTPN, JAML, TWF2, LMNB1, PAPSS2, EIF2S3, ERLIN2, CUL3, ANXA6, HADHA, ALDH9A1, ALDH2, PRKAR1A, CISD1, RPL10A, CUL1, SRSF2, BLVRB, HNRNPA1, DRG1, PSMD13, ERH, GNA11, RPL32, RBBP7, VASP, MANF, TKT, WARS1, MYO1E, MYCBP, KMT2A, LNPK, HMOX1, SRP68, SCAMP3, ACO1, TNS2, COPG2, CBX3, TNPO3, ABCC1, DCPS, NAP1L1, EEF2, PLCB4, IPO7, IDH1, LBR, UBE2I, PPIC, KRT2, SCFD1, ARIH1, CCDC47, GRB10, COLGALT1, IDI1, HGS, ARL6IP5, RAI14, NPTN, RPS8, HSPD1, MCU, OSTF1, PSMC5, COL6A1, ATP5F1B, ARL1, EPPK1, NDUFAB1, SF1, AIMP2, ADSS2, SERPINB1, PEPD, BZW2, SLC3A2, SLC25A1, GBF1, GRIK3, PPP2R1B, P4HB, CDH2, PDIA6, TUFM, TMCO1, LMAN2, ATP6V1H, UBAP2L, ACTN4, PPP1R7, UROD, COPS2, PLAA, MRPS22, FLNA, KRAS, GDI1, SRSF1, CDK9, TSLIG3B, MMUT, SERBP1, CLPTM1, ATP5MK, EEF1D, JMJD1C, PPFIBP1, METAP2, CTSA, IDH3B, FHOD1, SF3B5, RAN, FLII, EMD, NNT, MAP1S, SOBP, TXNDC5, PSMA6, COL1A1, CIAPIN1, PPP1R14B, PDHA1, UPF1, UCHL5, SMC1A, MYO1G, NDUFA8, ARFGEF1, TM9SF3, GANAB, OCIAD1, ALDH7A1, COX5A, HNRNPC, CBFB, CAVIN2, RCN1, CASP3, GRPEL1, PHB1, KCNAB2, FXR1, MGST3, COL22A1, ADNP, GPD2, IGF2BP1, HDAC2, PIGS, PAFAH1B3, PGRMC1, ANXA3, ATRX, NAXE, EPS15L1, GSTM5, NME2, EIF4G2, EPRS1, PSMD12, DDX17, ACTR1A, ANKRD17, STOM, CANX, UBE2M, EPHA2, AHCYL1, NACA, TUBB2A, FKBP2, KLC1, CACYBP, APEX1, U2SURP, PSMG1, FKBP9, PFAS, HMGB2, THY1, GCAT, COPS3, SUPT16H, CRLF3, RRAGC, TAGLN, RAB11B, PPM1G, MYBBP1A, PFN2, GALK1, ARF5, TRADD, KRT78, CAST, COMT, NOP2, DOCK7, COL5A2, FSCN1, KDM1A, IDH3G, ADRM1, ERP29, CCT8, DNAJA2, TLN1, SDHB, NSFL1C, GCN1, APRT, RAP1B, HSPA4L, LRPPRC, RPL8, PAK1, U2AF2, AKAP12, GNA13, EIF5B, MAP6, RPL30, CD9, PSMA3, TIMM50, S100A10, NSUN2, RNH1, FABP5, GAMT, PPP3CA, NPLOC4, RBM39, USP5, NFU1, SNX3, CFAP58, CNOT1, SERPINH1, DEK, YWHAZ, ATP6V1A, FTL, DBI, MAP1LC3B, ATOX1, ACLY, LAMP2, SNU13, CFL2, GRSF1, RBM3, STXBP1, ACAT1, HINT2, EMC1, ELOB, MYADM, PSMD11, BCAS2, HOOK3, TXN2, NAPA, AHNAK, RYR1, NSF, AP1G1, POR, PITPNB, SLC7A1, MTHFD1, SEC24D, CAPN2, KIF5B, RPL6, TRA2A, APOOL, PUM3, DNAJC13, ACOT9, SRSF7, GLRX5, NOMO1, SPTAN1, RUVBL2, UBXN1, DNPEP, GLOD4, DYNLL1, ACTN1, MDH1, RAD23B, HLA-B, S100A4, HADH, LY6S, H2AC19, RPS24, PSMD4, GDI2, MTMR2, DHCR24, ITGB1, SPECC1, HTRA2, HINT1, STK10, TRIM47, EIF2B3, CDH5, LIMA1, JPT1, FUT8, NSDHL, A4GALT, DNAJA1, TCOF1, HSD17B4, EPB41L2, PRPS1, RPL22L1, RPL35A, RCC2, FASN, LNPEP, YWHAQ, STK24, SQOR, AQP1, CTPS1, ARL8B, ITGA5, TXNDC17, COPG1, HMGCS1, EPS8L1, SCAF8, GAS7, PRDX1, AKAP9, ARAP3, ACADVL, USP9Y, MT-ATP8, DPYSL2, RPS15A, TOR1AIP2, MYL12B, RHOG, SNX27, RELA, GNAI2, KPNA2, SMCHD1, RPS21, AP3M1, FUS, PREP, MAPRE2, INSRR, SCARB2, BTF3L4, ATL3, OLA1, CDK1, PARK7, RPA1, HYOU1, DCTN1, CTSB, CCT5, TNS3, RAB5A, OSBPL9, ANP32B, DDAH1, HARS1, RPS4X, TXNRD1, WASF2, RAVER1, MXRA8, PTBP2, PTGIS, PRMT1, AP1B1, COX6A1, PCYOX1, ALB, ARF6, CAVIN3, ACTL6A, YWHAG, TCEA1, HK1, RPS13, AK2, THOP1, RNPEP, PSMB5, IPO9, CD34, SHMT2, C1QBP, SURF4, STX4, S100A13, RAP1GDS1, PDHB, RANBP1, RTN4, SF3A3, BANF1, PRKRA, RPL36A, PDIA4, MTAP, MAP2K1, ZYX, ALDH18A1, PDCL3, NUTF2, EIF6, CORO1C, PABPN1, METAP1, NUP133, MYCBP2, CNOT9, VAMP3, STIP1, MSN, ACTG1, MDH2, TUBB2B, CSRP2, CS, YWHAB, PSMA5, ADK, RAB2A, IGBP1, COXFA4, LDHB, LONP1, ARHGAP28, LAMB1, DNAH8, PSAP, GSTO1, BCLAF1, TJP1, MPP1, TTC33, EFTUD2, TOM1L2, PSMA2, OAT, DUSP3, SGPL1, PPFIA3, NSD1, DLAT, DARS1, AK1, LAMP1, EWSR1, RELCH, VPS35, NUP93, SLC25A6, CCT6A, CYCS, NUP155, MCM6, RPLP2, CPT2, ZFR, ACADL, DNAH10, PLCB3, NARS1, GSPT2, EIF3K, PSPH, CAPZB, ASPM, EPS8, EIF2A, VWA5A, AP2M1, SSR4, PRKAR2B, NUP50, RPS3, FYN, ERMP1, ABCF1, GFM1, HNRNPA0, EHD2, RPL11, CORO1B, EXOC1, HSPA8, GPATCH1, IMPA1, HNRNPM, DPP7, EMC2, SAMHD1, MACF1, MT-CO2, PGLS, CSTF3, FUBP1, NMRAL1, WDR35, NFS1, IPO4, RPS3A, MYO1D, NEDD4, TSLIG3A, RANBP2, MAP2K4, SSRP1, CSMD3, IPO5, POLDIP2, PPID, ATP5PO, ALG2, CTBP1, YARS1, IDE, SCAF1, H1-2, RPL18A, RWDD1, RPL26, TJP2, PYGB, EIF2B1, FAM114A2, PRRC2C, PTCD3, NCSTN, PRPF8, PTGR1, ACO2, RPLP0, TRAP1, CDC37, STAT3, SUCLG2, ATP2A2, PDCD4, ERP44, SEC31A, MAT2A, GRWD1, GNPDA1, PGAM1, MKI67, CTTN, FBLN2, GRB14, TRRAP, PSMB4, THUMPD1, WDR1, RHOB, CTSD, RPLP1, EPS15, DPYSL3, RHOC, COPB1, CHL1, VPS13A, TSFM, EBNA1BP2, PSMB7, ANXA1, HNRNPK, PPP2R5D, LMAN1, FDFT1, AGO3, SNRPD2, TECR, RPS11, CYFIP2, VWA2, PSMD2, IQSEC1, HADHB, RPS27L, RRAS2, DERL2, RCN2, MCM3, VPS36, RPL12, CROT, RASA3, KPNA1, FLNC, EIF3A, ENO1, BAG2, IARS1, GFPT1, PALM, SFXN1, RPL7, UFL1, COL1A2, GMFB, PCK2, FDXR, PPIA, MTREX, SRP9, MATR3, ILK, EIF3B, ELAVL1, PPA1, RTN3, PITRM1, FAM234A, NEDD8, RPN2, IGF2BP2, COPS7A, TIMM44, CAD, SNRPD1, PSMD8, ATP5F1D, FAR1, HECTD3, GSTM1, ITGAV, AARS1, SF3B4, RPL14, AKAP8, SKIC8, CPQ, RPL7L1, ATP5F1A, PDZD2, SRSF3, MYH15, HSPA9, HNRNPDL, DBN1, RBM14, LRBA, H3-4, PSMD3, TBCB, PSMC4, ITIH4, IPO11, CNOT12, SUCLA2, BTF3, RPS14, DAPK1, CCT4, SNRPG, AHNAK2, MCM7, SQSTM1, GNAQ, PSMA7, EIF3E, SORD, ESD, DDX3X, AP2B1, BAX, NPEPPS, DHX9, GAA, RPF2, TPP2, DISP1, CTNND1, PDCD10, PLXNB2, HAT1, MON2, EXOC4, OGDH, SRRT, RPSA, PELP1, FANCG, INPP1, ANXA7, CCT6B, ARPC2, HNRNPR, UQCR10, PDIA5, SEC23B, GNB1, AKR1E2, VAMP8, EIF2B2, VCP, EIF3H, CYP20A1, VPS29, TWF1, ACADM, AKR1B1, SPR, CPNE1, PDXDC1, TXN, MBTPS1, EXOC5, PARVB, SMARCA5, GPI, DDX1, SF3B6, SDHC, KHSRP, COPS4, DDOST, RAB18, EIF2B4, ATP6V1B2, ADH5, COX6B1, NOL11, FRMD8, MAPRE1, COPZ1, NMT1, STK3, CYFIP1, MYO1B, ZMPSTE24, ZNF407, HEATR5A, DDX5, ENO3, PPP6R3, UQCRC1, MCM4, UQCRQ, SLC25A10, PHB2, PGK1, CAVIN1, SF3B2, RECQL, TUBA1A, GLG1, MVK, GLS, PLEC, KDM3B, DNM2, THRA, SPARC, HEATR3, AIDA, EIF3G, LANCL2, ANXA5, MTA2, EFEMP1, PSMC6, BCAT2, TFIP11, NXF1, ACADSB, KRT85, NOP58, RBBP4, SUPT6H, SRPRB, EIF4E, COL24A1, UQCRC2, SLC25A24, PLS1, COPS8, SCRIB, NOLC1, PXN, NUCLEOLIN, HNRNPL, OXSR1, PSMD1, DAP3, TMED9, MRPS26, STK31, TALDO1, EIF5A, SF3B3, BAG3, AP3B1, CLNS1A, STT3A, UBE2V1, HSPA5, HSD17B12, HNRNPD, RO60, HSP90AA1, RRP12, CSDE1, PYCR3, XAB2, HIBADH, HSPA4, SRGAP3, NAT10, UMPS, RAB14, PTGES3, RPE, LMNA, PDS5A, AP3D1, BCAT1, SEC22B, CD2AP, COX4I1, CAPNS1, PTPA, RPS7, FAM114A1, EIF3L, ROCK2, RNPS1, CYB5B, CAPN1, DYNC1H1, IDH2, NUP37, GLUD1, CD47, PDLIM1, GOT2, USP14, SHMT1, PRDX2, CTNNA1, EHD4, TAGLN2, CALU, GART, SEC61A1, SAE1, NUBP2, H2AC21, LARS1, EPHB6, SRSF6, GSPT1, IGF2BP3, CSNK2B, KARS1, SRM, CSTB, SRGAP2, FAF2, CCT7, HDAC1, YWHAH, EIF4B, ATXN2L, TMED5, HNRNPU, ARPC4, TXNDC12, FKBP8, LAP3, CMPK1, CKAP4, CELF1, SAMM50, SRRM2, CAPZA2, UBE2N, KPNA3, ARFGAP2, OGT, DDX39A, NCLN, UBQLN1, DYNC2H1, EIF4A3, ATP6V0C, RPS5, MTHFD2, MYH9, PDCD6IP, RPL28, CTNNA2, CYB5R3, UBQLN2, FERMT2, ATIC, PARVA, LDLR, MAN2A1, ACSL4, TMED10, GRN, SPTBN2, NUP62, SLX4, ACTG2, SNAP91, BAZ1B, COX5B, TRA2B, MAP2K2, RPL13A, COTL1, MOGS, RPL37A, AP2S1, AKR1B15, MRPL12, PPP1CB, NMT2, RPL31, SH3BGRL3, MVP, SCP2, OSTC, CALM3, CAPG, MAPK3, HNRNPH1, CD44, BLMH, NT5C, PCBP2, LTA4H, CPSF2, NUCB2, CLDN8, RPS16, PTBP3, RAB1B, LXN, REEP5, DBNL, TUBB, ITPA, PDCD6, GSR, ABCB11, GNAI3, PUF60, LSM3, FUBP3, TSN, GSN, SFXN3, RAB1A, PLEKHA6, CYP51A1, PRKAA1, WDR82, TMX3, STX5, OTUB1, LRP1, KAT2A, COL3A1, RPIA, SPCS3, SNRPA1, SMARCC2, EIF3I, CBX5, PPP2R2A, OXR1, FKBP1A, SNRPA, RAC1, USO1, TPI1, ACTR3, MLKL, ACOT2, ENDOD1, PACSIN2, PPIB, ACTR1B, RFC2, ERCC6L, USP4, PRDM2, FECH, S100A6, KCNT1, CTSV, LSS, PFN1, ABCD3, RAB5C, HNRNPA2B1, PRPSAP1, SDCBP, NAP1L4, DPP9, EHD1, RAB8A, SPART, CSRP1, SNRPD3, EIF3C, PPP1R12B, CAND1, PKM, FNTA, USP36, ACAT2, ATXN10, ARPC5L, MBOAT7, ATP2B1, NAA50, MAOA, GORASP2, ACAD8, ERGIC1, NUB1, CBR3, UAP1, DCTN4, SUGT1, NAA15, ATP5F1C, AP1M1, EPHX1, ENOPH1, BCR, NCAPD2, GSTA4, CDC42BPB, SLK, SEC11A, TBC1D15, PTBP1, LGALS1, CLEC3B, PACSIN3, PDIA3, PITPNA, SND1, RRM1, ANKFY1, RAB21, SQLE, CCDC88C, TSPAN6, YKT6, PIN1, CDK6, LGALS9, USP39, SIPA1L1, TMOD3, EMC8, PHGDH, NDUFA9, BUB3, KPNB1, TNS1, CAP2, SSR1, UAP1L1, LRRC59, UBE2D2, PSME1, ZBED4, EIF4G1, MTHFD1L, IQGAP1, CAP1, UGP2, SYNE1, ANXA11, ASNS, DPM1, EZR, PSMB3, SCN2A, PAICS, MYL6, STRAP, MT-ATP6, ETFA, VARS1, NONO, DYNC1LI2, CD81, PPP2R1A, NCBP1, CNN2, RPL27, IFT22, LUC7L2, MECR, HCCS, KRT10, DUOXA1, CEP162, TUBB6, PKN1, DDX19A, HIP1, USP47, SF3A2, CCT3, PSIP1, NCKAP1, CAV2, AHSA1, TARS1, H4C16, QDPR, SLC6A6, G3BP1, OGA, EVC2, XRN2, AP2A2, SERPINB6, COPE, SRP14, LAMTOR3, ARF1, CD63, PPP1CA, COPS5, CHD4, FMO5, WDR12, PCMT1, HIF3A, STEAP3, UBXN4, KANK2, FLOT1, ACADS, TYMS, PLS3, CWF19L2, BPTF, H2AZ1, PSMD5, RHOT1, POLR1C, RPS20, COPB2, DCAF13, HSP90B1, TXLNA, UQCRFS1, SRSF10, ARHGDIA, GNB2, NUMA1, BIN1, PABPC1, GNAO1, PTGR3, HCFC1, HMOX2, MAPK1, HSPBP1, XIRP1, SNRNP40, GFUS, PIK3CA, NUDC, DDX6, PLCD1, CHADL, RPL5, RIN1, PGM3, STOML3, HSPA1A, ABHD14B, H1-1, TCP1, THRAP3, SPAG9, HSPA1L, SEC14L1, ATP6V0D1, TPD52L2, EEF1E1, DUT, DDX21, RPS10, DLD, SPTLC2, CLIC6, MTCH2, KRR1, ARHGAP1, API5, ALDH1L2, PNN, EEF1B2, TPM4, EIF3M, MMS19, SEC23IP, CSPG4, MACROH2A1, PAPSS1, MYH10, NDUFA10, DAZAP1, CSTF1, UBA1, TULP4, ALDH16A1, SLC2A1, MYH13, VCL, AAK1, H1-4, TOMM40, PLA2G4A, GNAS, POLD2, RPL38, RPS9, RSU1, PLP2, RIC8A, RPL23, RPL4, DDX18, EIF2S1, EIF4A1, ITGA6, LMF2, TOMM22, CARS1, DNAJC3, STT3B, VBP1, FKBP4, UGGT1, GSTP1, NRDC, DYNC1LI1, ASF1A, PSMD14, GOSR2, ATP5MG, KHDRBS1, KBTBD6, DSTN, PDXK, NCAM1, XDH, ABCF2, TMEM43, SGTA, PEBP1, BASP1, GALNT2, TMX1, COPS6, PTPMT1, CA14, TMED7, FAF1, ADSL, ARPC5, ENO2, MAP2K3, PSMD7, ABCE1, PGM2, CD320, LYPLA2, ARX, TRIOBP, ENTPD4, SMC3, GUCY1B1, SACM1L, EIF3D, SEPHS1, ALYREF, NPM3, TBL2, LOX, IFITM2, LRRFIP1, PCDH9, MSH2, UGDH, ATP1B3, SWAP70, CPD, PAFAH1B2, SMC2, S100A11, CSE1L, EIF3F, SH3BGRL, ANP32A, RPS28, DAB2, SLC25A4, NQO1, MAPK14, SDF2L1, MOCS3, TLN2, NCAPG

Column: 1477-5956-12-23-S7.xls-Dataset_4-
Caption: evaluated proteomic coverage of these specific signaling pathways (Figure 4A,B, Additional files 6 and **7**)  Additional file 7List of identified phosphoproteins and their correspondence to selected canonical pathways related to cell migration. A binary matrix indicates the ensemble gene names of the phosphoproteomic dataset belonging to the manually selected cell migration related canonical pathways according to IPA  Click here for file
Genes (135): PTPN21, AKAP13, EIF2B5, ADAM17, MYL9, ARHGAP35, PRKACB, CAVIN1, WASL, PAK4, HSP90AB1, MAP3K2, TSC1, PRKCA, ALB, TCF7L2, PRKAR2B, ARHGEF7, WNK1, HLA-C, ADD1, PRKCG, MEF2D, ACTN2, PAK1, ARHGEF1, TRIO, ARHGAP5, BRAF, PTPRA, PRKD1, CRK, PARVA, ARHGEF12, ATP2A2, BAIAP2, PLCD1, YWHAE, CTNNB1, SH3KBP1, PARD3, PIP5K1C, ACTB, HSP90AA1, SYNJ1, BCAR3, PRKAR2A, FLNA, RTKN, ADD3, KTN1, TLN1, PPP2R5D, AKAP1, DAB2, MICAL1, EIF2S2, IKBKB, CRKL, RAF1, SH3BP4, VAV2, GSK3B, CAMK2D, PTK2, NCK1, SLC9A1, FNBP1L, SIRPA, MCRS1, ATP2B1, PRKAR1A, RTN4, ACTG2, ITSN1, HDAC1, PLEKHG5, MPRIP, FGD1, AAK1, ABLIM1, TNS1, SORBS1, MAPK3, VCL, HDAC2, ARHGEF10, ABL2, LPAR1, PTPN12, HDAC3, SRGAP3, ABI1, AKAP12, CDC42EP1, PRKCD, CLIP1, VIM, ARHGAP1, PPP1R12A, PXN, FLNC, TLN2, MYH10, PIP5K1A, ARHGEF5, MAP3K4, PTPN14, EPS15, ARHGEF2, ARHGAP24, ANAPC4, RPS6KA3, CTTN, RRAS2, AKAP8, STAT3, SRC, PDPK1, ACTC1, ARHGAP12, MAP3K7, FLNB, MYH9, ASAP1, ITPR3, TUBA1A, IGF2R, DPYSL2, ATP2B2, CD2AP, MAPK14, HDAC4, MAPK1, FN1
